Paper: PMC4535941
Gene lists read by software from the paper's tables and supplementary files (Rummagene). Names were converted to human gene symbols, whatever the organism studied; row order is not kept.

Column: main.nxml--Gene_symbol_or_probeset_ID
Caption: — strong control of the false discovery rate was calculated from the combined lists. **Table 2**  MeanM based ranking of combined lists (100 genes each with lowest p-value for RMA normalization and MAS5 normalization, meanM values averaged). For annotated genes, HGNC gene symbols are shown, else Affymetrix probeset IDs (xxxxx…_at) are given1558048_x_atSYTL4SNHG4UBE3B238796_atMMP71552955_atDYNC1H1INPP4ANLRP14RASEFANKRD11C17orf52224549_x_at234675_x_atFLT1OR1Q1242276_at227223_at1570071_atZNF638NEAT1BRD81566042_at215626_atFGF11232107_at207047_s_at242881_x_atPDPK1M10098_M_atM10098_5_atAFFX-r2-Bs-thr-5_s_atITCHM10098_3_atTMEM711558670_atTCL1A230750_at231199_atHIP1RAD21AFFX-r2-Bs-dap-5_at1565717_s_atSART3C11orf53C3orf75GATCFOXP4CD47KLF2ATP6V0E1AFFX-DapX-5_atCPNE3AFFX-r2-Bs-phe-M_atSCARB2MARCH6RANBP2CDC27MDM4MBNL1FNIP2ZNF207TMED2230655_atVEZF1ARF6P4HBSFRS6RGS20CAB39SNAP23AFFX-r2-Bs-thr-M_s_atPHACTR2FOXO3NFKBIBJAG1IDH3ARYKSMAD7ID2AFFX-ThrX-M_atAFFX-M27830_5_atSERPINE1MSI2MAT2AARHGAP18TPRDLC1AFFX-r2-Bs-lys-5_at241773_atAFFX-r2-Bs-dap-M_atSBNO1PRIM2LIN7CPTERLOC100190986SCD5CXADR222524_s_atAFFX-r2-Bs-phe-5_at220038_atMGEA5SLC7A11SKILCOQ2DEAF1242787_atS100A10ANKHD1HARBI1PICALMC14orf118GIMAP6SAMD1239355_atARHGEF1CDK1PRUNE2242611_atPPP1R3CKSR2DIRAS3PAPPAIFITM1LPCAT2PALMDBMP6208451_s_atSLC16A6ABCG1C21orf58CYP2A7FMO3HTR2BCIDECGPX3ALDH1A1RFFLEVI5LVWFHSP90B1C19orf21MGPhCG_1646157SERPINE2C19orf34LOC100130998C3234860_atBMX1569515_a_at231005_atLOC650392LOC643201MCM61564620_atP2RX2ONECUT3TNK2HMX2233687_s_at244791_atKLK8GRM2241618_atPSMG4MTORZNF536239089_atSLC7A4LIMCH1HORMAD2ZNF704SH3GL1P2CLIP1LOC100289550235355_atREREFLJ10213AKAP14243281_at
Genes (122): GIMAP6 ATP6V0E1 IFITM1 PICALM SBNO1 RGS20 LIN7C FLT1 SLC16A6 MMP7 CAB39 EVI5L SRSF6 CXADR FOXP4 VWF SYTL4 GRM2 RASEF BMX HARBI1 NLRP14 MTOR VEZF1 PHACTR2 DIRAS3 DLC1 PDPK1 PTER HSP90B1 ITCH FMO3 ONECUT3 UBE3B SLC7A11 PAPPA MBNL1 COQ2 ANKRD11 TMED2 MISP RAD21 P4HB CYP2A7 HIP1 ZNF536 MGP IDH3A FOXO3 INPP4A GPATCH2L ARHGEF1 OGA PSMG4 PALMD P2RX2 LPCAT2 PPP1R3C OR1Q1 CIDEC HORMAD2 SLC7A4 SCARB2 RANBP2 TPR JAG1 SKIL MAT2A CDC27 BMP6 GATC MDM4 NFKBIB SART3 KSR2 TMEM71 PRIM2 SAMD1 C3 MARCHF6 CDK1 CD47 ZNF704 ZNF207 C21orf58 SNAP23 HMX2 MCM6 CLIP1 ARF6 FGF11 PRUNE2 RFFL DEAF1 KLF2 ANKHD1 ZNF638 BRD8 S100A10 SCD5 MSI2 CPNE3 SERPINE2 AKAP14 ABCG1 SMAD7 FNIP2 GPX3 ELP6 HTR2B DYNC1H1 TNK2 ARHGAP18 TCL1A SERPINE1 RERE ALDH1A1 ID2 RYK POU2AF2 LIMCH1 KLK8

Column: main.nxml--Gene_symbol_or_probeset_ID_1
Genes (64): MCM6 SLC7A11 SLC7A4 HARBI1 RFFL LIN7C OR1Q1 RASEF FLT1 UBE3B INPP4A TNK2 C21orf58 RERE HSP90B1 PRIM2 FMO3 RANBP2 SAMD1 TCL1A ONECUT3 AKAP14 SYTL4 LIMCH1 DYNC1H1 SCARB2 ZNF207 FGF11 HORMAD2 DEAF1 POU2AF2 CYP2A7 BRD8 NLRP14 GIMAP6 MISP MMP7 PAPPA ZNF536 HMX2 EVI5L P4HB RYK CIDEC ZNF704 C3 MTOR KLF2 KLK8 CLIP1 MGP NFKBIB GPX3 CDK1 GPATCH2L P2RX2 GRM2 FOXP4 RAD21 PSMG4 ELP6 SERPINE2 ARHGEF1 CPNE3
